Paper: PMC11117815
Source: Rummagene, which extracts columns of genes from supplementary tables. Genes are given as human symbols even where the study used another organism, and not in the table's order.

Column: brainsci-14-00413.nxml-Table_1-Cytokine
Genes (9): CCL2 IL10 IL13 IL17A IL1B IL22 IL3 IL4 IL6
